Paper: PMC9773372
Source: Rummagene, which extracts columns of genes from supplementary tables. Genes are given as human symbols even where the study used another organism, and not in the table's order.

Column: DataSheet_1.docx-0-Gene
Caption: indicating no weak instrumental bias. The detailed information on 45 SNPs is illustrated in **Table S1**  Click here for additional data file
Genes (30): ARID5B ATG5 ATXN2 BANK1 CCDC116 CDHR5 FAM167A FCGR2A HLA-DQB1 IKZF2 IKZF3 IL38 IRF5 ITGAM KAZN KCNE4 MRPL3 NCF2 PHTF1 PPARGC1B PPP6R1 RP1 SIAH2 SPRED2 STAT4 TBC1D22B TNIP1 TYK2 WDFY4 WHR1
